Source: Rummagene, which extracts columns of genes from supplementary tables. Genes are given as human symbols even where the study used another organism, and not in the table's order.

Genes (220): AARSD1, ACTN1, ACTR3B, ADD1, ADD2, ALCAM, ANK1, ANK2, ANKRD13A, AP2A1, AP2A2, AP2M1, ARHGAP17, ARHGAP35, ARHGEF7, ARVCF, ATCAY, ATP1A3, ATP2B2, ATP6V0C, ATP6V1A, BRSK1, BRSK2, CACNA2D1, CADM1, CADM3, CADPS, CAP2, CASK, CD276, CDH13, CDH2, CKAP5, CLDN6, CLTC, CNP, CNTFR, CNTN1, CNTN5, CNTNAP2, CTNNA1, CTNNA2, CTNNB1, CTNND1, CTNND2, CXADR, DAAM1, DCC, DDAH1, DLGAP4, DMTN, DNM1, DNM1L, DNM2, DOCK11, DPYSL2, DPYSL3, DPYSL4, DPYSL5, EFR3B, EHD1, EPHA2, EPHA4, EPHB2, ERC1, EXOC1, EXOC3, EXOC4, EXOC5, EXOC6B, EZR, FGD4, FLNA, FLNB, FLNC, FMNL2, FSD1, FSD1L, FXYD6, FYN, GAK, GART, GDI1, GDI2, GGT7, GIGYF2, GNA11, GNA13, GNAI1, GNAI2, GNAI3, GNAO1, GNAQ, GNAS, GNB1, GSTM2, HECTD4, HSPA12A, IGSF3, INA, INPP5F, IQSEC1, ISYNA1, JUP, KALRN, KATNB1, KIF21A, KIF21B, KIF5B, KIF5C, KLC2, KLC4, KRT18, KRT19, KRT8, L1CAM, LANCL2, LDLR, LRRC8A, LSAMP, MADD, MAP1B, MAP1S, MAPK8IP3, MAPRE3, MAPT, MARCKS, MARK1, MB21D2, MPP3, MSN, MTHFD1, MTMR1, MYH10, MYO1B, MYO1D, MYO6, NAV1, NCAM1, NEDD4L, NEFH, NEFL, NEFM, NPEPPS, NRP1, NTM, NTRK2, NUDC, OGA, PAK1, PAK2, PDPK1, PFKP, PIP4K2C, PIP5K1C, PLCB1, PLCB4, PLCL1, PLXNA1, PPAT, PPIP5K2, PRKAA1, PRKCA, PRPH, PTPN9, PTPRS, PURA, RAB35, RAB3A, RAB3D, RAB6A, RAB6B, RAB8B, RABGAP1, RDX, ROBO2, RRAS2, SBF1, SCN9A, SH3GLB1, SH3GLB2, SLC1A2, SLC44A2, SNAP25, SNX30, SNX4, SRC, SRGAP1, STRN3, STRN4, STX1A, STX1B, SV2A, SYN1, SYT1, TBCD, TCP11L1, TENM4, TLN2, TNPO3, TP53I3, TRAPPC9, TRIM36, TRIO, TUBB, TUBB2B, TUBB4A, UBA6, UBE2O, UMPS, VAT1, VAT1L, VCL, VIM, WASF1, WDR13, WDR7, WNK2, YKT6, ZYX
Column: 41419_2023_6227_MOESM4_ESM.xlsx-AvsCB_DE_Upreg-Gene
Caption: cellular compartment for unbiased mass spectrometry analyses. Neurons were plated in Boyden chambers (Fig. **1**)  Sup File 1

Genes (63): ACOT13, APPL1, ARPC3, ARPC5, BIN1, CARHSP1, CISD2, COX4I1, COX5A, COX6C, COX7A2L, CRABP2, CSTA, CSTB, CYCS, CYRIB, DDT, DUSP3, DYNLL2, ELAVL2, GABARAPL2, GLRX, HINT1, HINT2, HMGB1, HSPE1, KRT3, LSM3, MACROH2A2, MIF, NAGA, NDUFA12, NDUFA13, NDUFA6, NDUFAF3, NDUFB11, NDUFB9, NDUFS7, NEDD8, OCIAD1, PAFAH1B3, PDCD6, PDHX, PFDN2, PFDN5, PIN1, PRDX3, PSMD5, RPS3A, SH3BGRL3, SH3GL2, SMARCA5, SOD2, SPCS3, SRI, SRSF6, SSBP1, SYNE2, TBCA, TPD52L2, TPPP3, TXNDC17, UBA52
Column: 41419_2023_6227_MOESM4_ESM.xlsx-UTvsVinc_Upreg-Gene
Caption: cellular compartment for unbiased mass spectrometry analyses. Neurons were plated in Boyden chambers (Fig. **1**)  Sup File 1

Genes (12): AP2M1, BKGD, CCAR2, DDX6, DNAJC10, KPNA2, RAP1GAP2, RRP12, SF3A1, SNX18, SRGAP1, TBL3
Column: 41419_2023_6227_MOESM4_ESM.xlsx-UTvsVinc_Downreg-Gene
Caption: cellular compartment for unbiased mass spectrometry analyses. Neurons were plated in Boyden chambers (Fig. **1**)  Sup File 1

Genes (5): AP2M1, DDX6, DNAJC10, KPNA2, SF3A1
Column: 41419_2023_6227_MOESM4_ESM.xlsx-UTvsVinc_Down_CC-geneID
Caption: cellular compartment for unbiased mass spectrometry analyses. Neurons were plated in Boyden chambers (Fig. **1**)  Sup File 1

Genes (748): ABCB7, ABHD10, ABHD12, ACAA1, ACAD9, ACADSB, ACOT13, ACOX1, ACP2, ADRM1, AGO2, AGPS, AGRN, AIMP1, AIMP2, AK2, ANP32A, ANP32E, ANXA7, APEX1, API5, APMAP, APOO, ARCN1, ARG2, ARL1, ARMCX3, ARSA, ASAH1, ASH2L, ATP2A2, ATP2C1, ATP5F1A, ATP5F1C, ATP5F1D, ATP5ME, ATP5MF, ATP5MG, ATP5MK, ATP5PB, ATP5PD, ATP5PO, ATP6AP2, ATXN2L, AUH, BAG6, BANF1, BCAP31, BCL2L1, BSCL2, BUB3, CACYBP, CALR, CALU, CANX, CAPN2, CAPRIN1, CARM1, CBX3, CBX5, CCAR2, CCDC47, CCT2, CCT3, CCT4, CCT5, CCT6A, CCT7, CCT8, CHCHD3, CHD4, CHID1, CISD2, CKAP4, CLPB, CLPTM1L, CMAS, CNBP, CNOT1, COL6A1, COPA, COPB2, COPG2, COPS3, COPS5, COPS8, COPZ1, COX4I1, COX5A, COX5B, COX6C, COX7A2, COX7A2L, COXFA4, CPD, CPSF7, CPVL, CSNK1A1, CSTF3, CTBP1, CTBP2, CTSA, CTSB, CTSC, CTSD, CYB5B, CYB5R1, CYC1, CYCS, CYP51A1, DAD1, DAP3, DARS1, DARS2, DAZAP1, DBT, DCAKD, DDOST, DDX1, DDX17, DDX21, DDX39B, DDX3X, DDX42, DDX5, DDX6, DHX15, DHX30, DHX9, DIABLO, DICER1, DIS3, DKC1, DLAT, DLD, DLST, DNAJB11, DNAJC10, DNAJC8, DNMT3A, DYNLL2, ECH1, ECHS1, ECI1, EDC4, EEA1, EEF1A2, EEF1B2, EEF1D, EEF1G, EFTUD2, EIF2A, EIF2B4, EIF2S1, EIF2S2, EIF2S3, EIF3A, EIF3B, EIF3CL, EIF3E, EIF3F, EIF3G, EIF3H, EIF3I, EIF3L, EIF3M, EIF4A1, EIF4A2, EIF4A3, EIF4B, EIF4E, EIF4G1, EIF4G2, EIF4G3, EIF4H, EIF5A, EIF5B, ELAVL1, ELAVL2, ELAVL3, ELAVL4, EMC1, EMD, EPM2AIP1, EPRS1, ERAP1, ERGIC1, ERH, ERLIN2, ERO1A, ERP29, ERP44, EWSR1, FADS2, FAM120B, FAM162A, FAM169A, FARP1, FARSA, FARSB, FBLL1, FH, FKBP3, FKBP8, FTL, FTO, FUBP1, FUCA1, FUS, FXR1, G3BP2, GAA, GABBR1, GALC, GANAB, GFPT1, GGH, GLB1, GLG1, GLS, GLUD1, GM2A, GMPS, GNS, GOLT1B, GORASP2, GOT2, GPC1, GPC2, GRB2, GRIA4, GRK2, GSR, GTF3C4, H1-10, H2AC25, H2AZ2, H2BC18, HARS2, HDAC2, HEXB, HIBADH, HIBCH, HID1, HINT2, HMGA1, HMGB1, HMGB3, HNRNPA0, HNRNPA1, HNRNPA2B1, HNRNPA3, HNRNPAB, HNRNPC, HNRNPD, HNRNPF, HNRNPH1, HNRNPH2, HNRNPH3, HNRNPK, HNRNPL, HNRNPM, HNRNPR, HNRNPU, HNRNPUL1, HNRNPUL2, HP1BP3, HSD17B12, HSD17B4, HSP90B1, HSPA13, HSPA5, HSPD1, HSPE1, HTATSF1, HYOU1, IARS1, IDH3A, IDI1, IGF2BP1, IGF2BP2, IGF2BP3, IGF2R, ILF2, ILF3, IRF2BPL, ITGB1, KARS1, KHDRBS1, KHSRP, KTN1, LAMP1, LAMP2, LARS1, LBR, LIN28A, LIPA, LMAN1, LMAN2, LMAN2L, LMNB1, LMNB2, LOC102724023, LRP1, LRRC59, LSM2, LSM3, MACROH2A1, MACROH2A2, MAGOHB, MANBA, MAP2, MATR3, MDH2, ME2, MINPP1, MLEC, MLLT11, MMAB, MOGS, MPDU1, MRPL12, MRPL37, MRPL38, MRPL46, MRPS27, MRPS34, MRPS35, MRPS5, MRPS9, MSH2, MSI2, MT-CO2, MTX2, MYDGF, MYEF2, NAA15, NACA, NACAD, NAE1, NAGA, NAGLU, NAMPT, NANS, NASP, NCBP1, NCLN, NCOA5, NDUFA12, NDUFA13, NDUFA5, NDUFA6, NDUFA8, NDUFA9, NDUFAF3, NDUFB10, NDUFB11, NDUFB3, NDUFB4, NDUFB9, NDUFS7, NDUFS8, NDUFV1, NDUFV2, NEDD8, NFU1, NIPSNAP2, NIPSNAP3A, NIT1, NMT1, NOL6, NOMO2, NONO, NOP2, NOP56, NOP58, NPM1, NSUN2, NUCLEOLIN, NUDT21, NUMA1, NUP133, NUP155, NUP160, NUP188, NUP205, NUP210, NUP62, NUP93, NUP98, OAT, OCIAD1, OCIAD2, OGT, P4HB, PA2G4, PABPC1, PABPC4, PAPSS1, PARP1, PCBP2, PCCA, PCCB, PCYOX1, PCYOX1L, PDAP1, PDCD6, PDHA1, PDHB, PDHX, PDIA3, PDIA4, PDIA6, PGAM5, PGAP1, PGRMC1, PGRMC2, PHB1, PHB2, PIGS, PITRM1, PLBD2, PLD3, PMPCB, POLR2B, POLR2E, POLR2H, POU4F2, PPA2, PPIB, PPM1G, PPT1, PRCP, PRDX3, PRDX4, PREB, PRKCSH, PRKDC, PRKRA, PRMT1, PRMT5, PRPF19, PRPF40A, PRPF8, PRXL2A, PSAP, PSMA1, PSMA4, PSMA6, PSMA7, PSMB1, PSMB2, PSMB3, PSMB4, PSMB5, PSMB6, PSMB7, PSMC1, PSMC2, PSMC3, PSMC4, PSMC5, PSMC6, PSMD11, PSMD12, PSMD13, PSMD3, PSMD4, PSMD5, PSMD6, PSMD7, PSMD8, PSME3, PSMF1, PSPC1, PTBP1, PTBP2, PTCD3, PTGES2, PTGES3, PTMA, PTMS, PTPN1, PUF60, PYCR1, RAB21, RAB2B, RACK1, RALY, RAN, RANBP1, RANBP2, RANBP3, RARS1, RBBP4, RBM12, RBM25, RBM3, RBM39, RBMX, RCC2, RCN1, RCN2, RER1, RHBDD2, RPA1, RPA2, RPL10, RPL10A, RPL11, RPL12, RPL13, RPL13A, RPL14, RPL15, RPL17, RPL18, RPL18A, RPL19, RPL21, RPL22, RPL23, RPL23A, RPL24, RPL26, RPL27, RPL27A, RPL28, RPL3, RPL30, RPL31, RPL34, RPL35, RPL35A, RPL37A, RPL38, RPL4, RPL5, RPL6, RPL7, RPL7A, RPL8, RPL9, RPLP0, RPLP1, RPLP2, RPN1, RPN2, RPS10, RPS11, RPS12, RPS13, RPS14, RPS15, RPS15A, RPS16, RPS18, RPS19, RPS2, RPS20, RPS21, RPS23, RPS24, RPS25, RPS27, RPS3, RPS3A, RPS4X, RPS5, RPS6, RPS7, RPS8, RPS9, RPSA, RRAGA, RRAGC, RTCA, SAE1, SAFB2, SAR1A, SARNP, SART3, SCARB2, SCD, SDF2, SEC11A, SEC11C, SEC22B, SEC23A, SEC23IP, SEC24B, SEC24C, SEC31A, SEC61B, SEC63, SEL1L, SEPHS1, SERBP1, SERPINH1, SERPINI1, SET, SEZ6L2, SF1, SF3A1, SF3A3, SF3B1, SF3B2, SF3B3, SFPQ, SGPL1, SKIC8, SLC25A1, SLC25A10, SLC25A11, SLC25A13, SLC25A20, SLC25A24, SLC7A1, SLIT1, SLIT2, SMARCA4, SMARCA5, SMARCC2, SMARCE1, SMC1A, SMC3, SND1, SNRNP200, SNRNP40, SNRNP70, SNRPB, SNRPD1, SNRPD2, SNRPD3, SNRPE, SNRPF, SOD2, SORBS2, SPCS2, SPCS3, SPTLC1, SRP14, SRP54, SRP68, SRP72, SRPK2, SRPRB, SRSF1, SRSF2, SRSF6, SRSF7, SSB, SSBP1, SSR1, SSR4, SSRP1, STAG2, STRAP, STRBP, STT3A, STT3B, STX7, SUCLA2, SUCLG1, SUGP2, SUGT1, SUPT16H, SUPT5H, SURF4, SYNCRIP, SYNE2, TALDO1, TARDBP, TCAF1, TCP1, TFAM, TFG, TFRC, THOC2, THRAP3, TIMM23, TKT, TM9SF3, TM9SF4, TMED10, TMED2, TMED9, TMEM126A, TMEM14C, TMEM43, TMEM97, TMPO, TMSB10, TMSB4X, TMX1, TMX4, TOLLIP, TOMM22, TOMM40, TOP1, TOP2B, TP53BP1, TPD52L2, TPP1, TPR, TRIM28, TRRAP, TSLIG3A, TSLIG3B, TTC5, TTYH3, TXNDC5, U2AF2, UBA2, UBA52, UBE3A, UBR1, UCHL5, UGGT1, UPF1, UQCR10, UQCRB, UQCRC1, UQCRC2, UQCRFS1, USO1, USP10, USP7, VAPA, VAPB, VDAC1, VDAC3, VGF, VPS29, WBP2, WDFY1, WDR6, WDR77, XPO5, XPO6, XRCC1, XRCC5, XRCC6, YBX1, ZC3H7B, ZFR, ZMPSTE24, ZNF512
Column: 41419_2023_6227_MOESM4_ESM.xlsx-AvsCB_DE_downreg-Gene
Caption: cellular compartment for unbiased mass spectrometry analyses. Neurons were plated in Boyden chambers (Fig. **1**)  Sup File 1

Paper: PMC10709426
